Source: Rummagene, which extracts columns of genes from supplementary tables. Genes are given as human symbols even where the study used another organism, and not in the table's order.

Genes (15): CD164, CD63, CD82, CD68, CD44, CD248, CD320, CD46, CD276, CD109, CD81, CD151, CD99L2, CD2AP, CD59
Column: elife-48191-supp8.docx-0-Gene_symbol
Caption: we analyzed other CD markers that were enriched in PSC-EVs (mean FPKM >0; see **Supplementary file 8**)  CD markers enriched in PSC-EVs

Genes (99): FTL, RPL17, CAVIN1, LGALS1, RPL38, RPS8, RAB13, RPS15A, NPM1, VIM, RPS18, ENO1, RPL37A, S100A11, RPL8, RPS14, MAP4K4, EEF1G, RPL35A, S100A6, RPS4X, RPL27, CCND1, ACTG1, RPL36, KIF1C, PKM, RPL18, S100A4, RPS13, CFL1, RPL37, RPL18A, RPS10, RPL3, TUBA1B, MT2A, EIF3A, RPL23A, RPS16, HSPA8, EEF2, MAP1B, HNRNPA1, RPL24, RPL29, RPS5, HSP90AB1, RPL41, RPL10A, RPS25, RPS17, RPS7, RPL4, MYL6, TGFBI, RPL35, RPLP2, RPL7A, RPL21, RACK1, RPL39, RPS11, RPL7, RPL9, RPL5, RPS9, TUBB, TMSB4X, RPL14, DYNC1LI2, RPS19, GAPDH, RPS28, RPL19, RPLP0, NUCLEOLIN, ANXA2, ANP32B, RPSA, FTH1, TRAK2, RPS15, RPL13A, RPL12, PABPC1, RPL11, RPLP1, RPL30, RPL23, ACTB, RPS6, RPL26, TMSB10, EEF1A1, RPS27, EIF4A1, RPS12, RPS2
Column: elife-48191-supp4.xlsx-工作表1-Supplementary_File_4_Highest_100_transcripts_in_human_PSC-EVs
Caption: among PSC-EVs (Figure 1K). The highest expressing 100 genes within PSC-EVs are listed in **Supplementary file 4**  Highest 100 transcripts in human PSC-EVs

Genes (5): PTGFRN, SP7, IGSF8, GAPDH, RUNX2
Column: elife-48191-supp11.docx-0-Gene
Caption: calculated using a 2-ΔΔCt method by normalization with GAPDH. Primer sequences are presented in **Supplementary file 11**  Quantitative PCR primers used

Genes (39): ZNF667, LCORL, TRPS1, HES1, JARID2, CEBPA, KLF7, SUFU, RBAK, MYNN, NRIP1, IL17REL, ZNF461, MXD1, HIVEP1, POU3F1, TCF4, FOXP3, RUNX1T1, MDM4, PROX2, ZBTB1, SNAPC1, KCNH6, BAZ2B, SKIL, CREG1, SSBP2, PDCD4, PEG3, ZHX1, JMJD1C, NFKBIZ, IFT57, ZNF568, ZNF217, TMF1, KDM6B, MDFIC
Column: elife-48191-supp5.xlsx-Sheet1-Supplementary_File_5_Relative_gene_expression_within_human_PSC-EV_or_parent_PSC_among_transcription_factors_enriched_in_porcine_ASC-EVs
Caption: expected, some overlap existed in EV content between these two adipose stromal cell derivatives (**Supplementary file 5**)  Relative gene expression within human PSC-EVs or parent PSC among transcription factors enriched in porcine ASC-EVs

Paper: PMC6764819
